Paper: PMC12686711 (part 1 of 2)
Gene lists read by software from the paper's tables and supplementary files (Rummagene). Names were converted to human gene symbols, whatever the organism studied; row order is not kept.

Column: mmc3.xlsx-Gene_and_Probe_Details-nCounter_Human_Immunology_V2_Panel_-_Gene_and_Probe_Details
Genes (573): ABCB1, ABCF1, ABL1, ADA, AHR, AICDA, AIRE, ALAS1, APP, ARG1, ARG2, ARHGDIB, ATG10, ATG12, ATG16L1, ATG5, ATG7, ATM, B2M, B3GAT1, BATF, BATF3, BAX, BCAP31, BCL10, BCL2, BCL2L11, BCL3, BCL6, BID, BLNK, BST1, BST2, BTK, BTLA, C1QA, C1QB, C1QBP, C1R, C1S, C2, C3, C4BPA, C5, C6, C7, C8A, C8B, C8G, C9, CAMP, CARD9, CASP1, CASP10, CASP2, CASP3, CASP8, CCL11, CCL13, CCL15, CCL16, CCL18, CCL19, CCL2, CCL20, CCL22, CCL23, CCL24, CCL26, CCL3, CCL4, CCL5, CCL7, CCL8, CCND3, CCR1, CCR10, CCR2, CCR5, CCR6, CCR7, CCR8, CCRL2, CD14, CD160, CD163, CD164, CD19, CD1A, CD1D, CD2, CD209, CD22, CD24, CD244, CD247, CD27, CD274, CD276, CD28, CD34, CD36, CD3D, CD3E, CD4, CD40, CD40LG, CD44, CD46, CD48, CD5, CD53, CD55, CD58, CD59, CD6, CD7, CD70, CD74, CD79A, CD79B, CD80, CD81, CD82, CD83, CD86, CD8A, CD8B, CD9, CD96, CD99, CDH5, CDKN1A, CEACAM1, CEACAM6, CEACAM8, CEBPB, CFB, CFD, CFH, CFI, CFP, CHUK, CIITA, CISH, CLEC4A, CLEC4E, CLEC5A, CLEC6A, CLEC7A, CLU, CMKLR1, CR1, CR2, CRADD, CSF1, CSF1R, CSF2, CSF2RB, CSF3R, CTNNB1, CTSC, CTSG, CTSS, CUL9, CX3CL1, CX3CR1, CXCL1, CXCL10, CXCL11, CXCL12, CXCL13, CXCL2, CXCL8, CXCL9, CXCR1, CXCR2, CXCR3, CXCR4, CXCR6, CYBB, DEFB1, DEFB103A, DEFB103B, DEFB4A, DPP4, DUSP4, EBI3, EDNRB, EEF1G, EGR1, EGR2, ELP1, ENTPD1, EOMES, ETS1, FADD, FAS, FCAR, FCER1A, FCER1G, FCGR2A, FCGR2B, FCGRT, FKBP5, FN1, FOXP3, FYN, G6PD, GAPDH, GATA3, GBP1, GBP5, GFI1, GNLY, GP1BB, GPI, GPR183, GUSB, GZMA, GZMB, GZMK, HAMP, HAVCR2, HFE, HLA-A, HLA-B, HLA-C, HLA-DMA, HLA-DMB, HLA-DOB, HLA-DPA1, HLA-DPB1, HLA-DQA1, HLA-DQB1, HLA-DRA, HLA-DRB1, HLA-DRB3, HPRT1, HRAS, ICAM1, ICAM2, ICAM3, ICAM4, ICAM5, ICOS, ICOSLG, IDO1, IFI16, IFI35, IFIH1, IFIT2, IFITM1, IFNA2, IFNAR1, IFNAR2, IFNB1, IFNG, IFNGR1, IFNL1, IFNL2, IGF2R, IKBKB, IKBKE, IKBKG, IKZF1, IKZF2, IKZF3, IL10, IL10RA, IL11RA, IL12A, IL12B, IL12RB1, IL13, IL13RA1, IL15, IL16, IL17A, IL17B, IL17F, IL18, IL18R1, IL18RAP, IL19, IL1A, IL1B, IL1R1, IL1R2, IL1RAP, IL1RN, IL2, IL20, IL21, IL21R, IL22, IL22RA2, IL23A, IL23R, IL26, IL27, IL2RA, IL2RB, IL2RG, IL3, IL32, IL33R, IL36R, IL4, IL4R, IL5, IL6, IL6R, IL6ST, IL7, IL7R, IL9, ILF3, IRAK1, IRAK2, IRAK3, IRAK4, IRF1, IRF3, IRF4, IRF5, IRF7, IRF8, IRGM, ITGA2B, ITGA4, ITGA5, ITGA6, ITGAE, ITGAL, ITGAM, ITGAX, ITGB1, ITGB2, ITLN1, ITLN2, JAK1, JAK2, JAK3, KCNJ2, KIR3DL1, KIR3DL2, KIR3DL3, KIT, KLRB1, KLRC1, KLRC2, KLRC3, KLRC4, KLRD1, KLRF1, KLRF2, KLRG1, KLRG2, KLRK1, LAG3, LAIR1, LAMP3, LCK, LCP2, LEF1, LGALS3, LIF, LILRA1, LILRA2, LILRA3, LILRA4, LILRA5, LILRA6, LILRB1, LILRB2, LILRB3, LILRB4, LILRB5, LITAF, LTA, LTB4R, LTB4R2, LTBR, LTF, LY96, MAF, MALT1, MAP4K1, MAP4K2, MAP4K4, MAPK1, MAPK11, MAPK14, MAPKAPK2, MARCO, MASP1, MASP2, MBL2, MBP, MCL1, MIF, MME, MR1, MRC1, MS4A1, MSR1, MUC1, MX1, MYD88, NCAM1, NCF4, NCR1, NFATC1, NFATC2, NFATC3, NFIL3, NFKB1, NFKB2, NFKBIA, NFKBIZ, NLRP3, NOD1, NOD2, NOS2, NOTCH1, NOTCH2, NT5E, OAZ1, PAX5, PDCD1, PDCD1LG2, PDCD2, PDGFB, PDGFRB, PECAM1, PIGR, PLA2G2A, PLA2G2E, PLAAT4, PLAU, PLAUR, PML, POLR1B, POLR1G, POLR2A, POU2F2, PPARG, PPBP, PPIA, PRDM1, PRF1, PRKCD, PSMB10, PSMB5, PSMB7, PSMB8, PSMB9, PSMC2, PSMD7, PTAFR, PTGER4, PTGS2, PTK2, PTPN2, PTPN22, PTPN6, PYCARD, RAF1, RAG1, RAG2, RELA, RELB, RORC, RPL19, RTRAF, RUNX1, S100A8, S100A9, S1PR1, SDHA, SELE, SELL, SELPLG, SERPING1, SH2D1A, SIGIRR, SKI, SLAMF1, SLAMF6, SLAMF7, SLC2A1, SMAD3, SMAD5, SOCS1, SOCS3, SPP1, SRC, STAT1, STAT2, STAT3, STAT4, STAT5A, STAT5B, STAT6, STING1, SYK, TAGAP, TAL1, TAP1, TAP2, TAPBP, TBK1, TBP, TBX21, TCF4, TCF7, TFRC, TGFB1, TGFBI, TGFBR1, TGFBR2, THY1, TICAM1, TIGIT, TIRAP, TLR1, TLR2, TLR3, TLR4, TLR5, TLR7, TLR8, TLR9, TNF, TNFAIP3, TNFAIP6, TNFRSF10C, TNFRSF11A, TNFRSF13B, TNFRSF13C, TNFRSF14, TNFRSF17, TNFRSF1B, TNFRSF4, TNFRSF8, TNFRSF9, TNFSF10, TNFSF11, TNFSF12, TNFSF13B, TNFSF15, TNFSF4, TNFSF8, TOLLIP, TP53, TRAF1, TRAF2, TRAF3, TRAF4, TRAF5, TRAF6, TUBB, TYK2, UBE2L3, VCAM1, VTN, XBP1, XCL1, XCR1, ZAP70, ZBTB16, ZEB1

Column: mmc3.xlsx-Annotations-nCounter_Human_Immunology_V2_Panel_-_Annotations; mmc3.xlsx-Annotations-Unnamed_35
Genes (558): ABCB1, ABL1, ADA, AHR, AICDA, AIRE, APP, ARG1, ARG2, ARHGDIB, ATG10, ATG12, ATG16L1, ATG5, ATG7, ATM, B2M, B3GAT1, BATF, BATF3, BAX, BCAP31, BCL10, BCL2, BCL2L11, BCL3, BCL6, BID, BLNK, BST1, BST2, BTK, BTLA, C1QA, C1QB, C1QBP, C1R, C1S, C2, C3, C4BPA, C5, C6, C7, C8A, C8B, C8G, C9, CAMP, CARD9, CASP1, CASP10, CASP2, CASP3, CASP8, CCL11, CCL13, CCL15, CCL16, CCL18, CCL19, CCL2, CCL20, CCL22, CCL23, CCL24, CCL26, CCL3, CCL4, CCL5, CCL7, CCL8, CCND3, CCR1, CCR10, CCR2, CCR5, CCR6, CCR7, CCR8, CCRL2, CD14, CD160, CD163, CD164, CD19, CD1A, CD1D, CD2, CD209, CD22, CD24, CD244, CD247, CD27, CD274, CD276, CD28, CD34, CD36, CD3D, CD3E, CD4, CD40, CD40LG, CD44, CD46, CD48, CD5, CD53, CD55, CD58, CD59, CD6, CD7, CD70, CD74, CD79A, CD79B, CD80, CD81, CD82, CD83, CD86, CD8A, CD8B, CD9, CD96, CD99, CDH5, CDKN1A, CEACAM1, CEACAM6, CEACAM8, CEBPB, CFB, CFD, CFH, CFI, CFP, CHUK, CIITA, CISH, CLEC4A, CLEC4E, CLEC5A, CLEC6A, CLEC7A, CLU, CMKLR1, CR1, CR2, CRADD, CSF1, CSF1R, CSF2, CSF2RB, CSF3R, CTNNB1, CTSC, CTSG, CTSS, CUL9, CX3CL1, CX3CR1, CXCL1, CXCL10, CXCL11, CXCL12, CXCL13, CXCL2, CXCL8, CXCL9, CXCR1, CXCR2, CXCR3, CXCR4, CXCR6, CYBB, DEFB1, DEFB103A, DEFB103B, DEFB4A, DPP4, DUSP4, EBI3, EDNRB, EGR1, EGR2, ELP1, ENTPD1, EOMES, ETS1, FADD, FAS, FCAR, FCER1A, FCER1G, FCGR2A, FCGR2B, FCGRT, FKBP5, FN1, FOXP3, FYN, GATA3, GBP1, GBP5, GFI1, GNLY, GP1BB, GPI, GPR183, GZMA, GZMB, GZMK, HAMP, HAVCR2, HFE, HLA-A, HLA-B, HLA-C, HLA-DMA, HLA-DMB, HLA-DOB, HLA-DPA1, HLA-DPB1, HLA-DQA1, HLA-DQB1, HLA-DRA, HLA-DRB1, HLA-DRB3, HRAS, ICAM1, ICAM2, ICAM3, ICAM4, ICAM5, ICOS, ICOSLG, IDO1, IFI16, IFI35, IFIH1, IFIT2, IFITM1, IFNA2, IFNAR1, IFNAR2, IFNB1, IFNG, IFNGR1, IFNL1, IFNL2, IGF2R, IKBKB, IKBKE, IKBKG, IKZF1, IKZF2, IKZF3, IL10, IL10RA, IL11RA, IL12A, IL12B, IL12RB1, IL13, IL13RA1, IL15, IL16, IL17A, IL17B, IL17F, IL18, IL18R1, IL18RAP, IL19, IL1A, IL1B, IL1R1, IL1R2, IL1RAP, IL1RN, IL2, IL20, IL21, IL21R, IL22, IL22RA2, IL23A, IL23R, IL26, IL27, IL2RA, IL2RB, IL2RG, IL3, IL32, IL33R, IL36R, IL4, IL4R, IL5, IL6, IL6R, IL6ST, IL7, IL7R, IL9, ILF3, IRAK1, IRAK2, IRAK3, IRAK4, IRF1, IRF3, IRF4, IRF5, IRF7, IRF8, IRGM, ITGA2B, ITGA4, ITGA5, ITGA6, ITGAE, ITGAL, ITGAM, ITGAX, ITGB1, ITGB2, ITLN1, ITLN2, JAK1, JAK2, JAK3, KCNJ2, KIR3DL1, KIR3DL2, KIR3DL3, KIT, KLRB1, KLRC1, KLRC2, KLRC3, KLRC4, KLRD1, KLRF1, KLRF2, KLRG1, KLRG2, KLRK1, LAG3, LAIR1, LAMP3, LCK, LCP2, LEF1, LGALS3, LIF, LILRA1, LILRA2, LILRA3, LILRA4, LILRA5, LILRA6, LILRB1, LILRB2, LILRB3, LILRB4, LILRB5, LITAF, LTA, LTB4R, LTB4R2, LTBR, LTF, LY96, MAF, MALT1, MAP4K1, MAP4K2, MAP4K4, MAPK1, MAPK11, MAPK14, MAPKAPK2, MARCO, MASP1, MASP2, MBL2, MBP, MCL1, MIF, MME, MR1, MRC1, MS4A1, MSR1, MUC1, MX1, MYD88, NCAM1, NCF4, NCR1, NFATC1, NFATC2, NFATC3, NFIL3, NFKB1, NFKB2, NFKBIA, NFKBIZ, NLRP3, NOD1, NOD2, NOS2, NOTCH1, NOTCH2, NT5E, PAX5, PDCD1, PDCD1LG2, PDCD2, PDGFB, PDGFRB, PECAM1, PIGR, PLA2G2A, PLA2G2E, PLAAT4, PLAU, PLAUR, PML, POLR1G, POU2F2, PPARG, PPBP, PRDM1, PRF1, PRKCD, PSMB10, PSMB5, PSMB7, PSMB8, PSMB9, PSMC2, PSMD7, PTAFR, PTGER4, PTGS2, PTK2, PTPN2, PTPN22, PTPN6, PYCARD, RAF1, RAG1, RAG2, RELA, RELB, RORC, RTRAF, RUNX1, S100A8, S100A9, S1PR1, SELE, SELL, SELPLG, SERPING1, SH2D1A, SIGIRR, SKI, SLAMF1, SLAMF6, SLAMF7, SLC2A1, SMAD3, SMAD5, SOCS1, SOCS3, SPP1, SRC, STAT1, STAT2, STAT3, STAT4, STAT5A, STAT5B, STAT6, STING1, SYK, TAGAP, TAL1, TAP1, TAP2, TAPBP, TBK1, TBX21, TCF4, TCF7, TFRC, TGFB1, TGFBI, TGFBR1, TGFBR2, THY1, TICAM1, TIGIT, TIRAP, TLR1, TLR2, TLR3, TLR4, TLR5, TLR7, TLR8, TLR9, TNF, TNFAIP3, TNFAIP6, TNFRSF10C, TNFRSF11A, TNFRSF13B, TNFRSF13C, TNFRSF14, TNFRSF17, TNFRSF1B, TNFRSF4, TNFRSF8, TNFRSF9, TNFSF10, TNFSF11, TNFSF12, TNFSF13B, TNFSF15, TNFSF4, TNFSF8, TOLLIP, TP53, TRAF1, TRAF2, TRAF3, TRAF4, TRAF5, TRAF6, TYK2, UBE2L3, VCAM1, VTN, XBP1, XCL1, XCR1, ZAP70, ZBTB16, ZEB1

Column: mmc3.xlsx-Annotations-Unnamed_36
Genes (574): ABCB1, ABL1, ACKR2, ACKR4, ADA, ADGRE5, AHR, AICDA, AIRE, APP, ARG1, ARG2, ARHGDIB, ATG10, ATG12, ATG16L1, ATG5, ATG7, ATM, B2M, B3GAT1, BATF, BATF3, BAX, BCAP31, BCL10, BCL2, BCL2L11, BCL3, BCL6, BID, BLNK, BST1, BST2, BTK, BTLA, C1QA, C1QB, C1QBP, C1R, C1S, C2, C3, C4A, C4BPA, C5, C6, C7, C8A, C8B, C8G, C9, CAMP, CARD9, CASP1, CASP10, CASP2, CASP3, CASP8, CCL11, CCL13, CCL15, CCL16, CCL18, CCL19, CCL2, CCL20, CCL22, CCL23, CCL24, CCL26, CCL3, CCL4, CCL5, CCL7, CCL8, CCND3, CCR1, CCR10, CCR2, CCR5, CCR6, CCR7, CCR8, CCRL2, CD14, CD160, CD163, CD164, CD19, CD1A, CD1D, CD2, CD209, CD22, CD24, CD244, CD247, CD27, CD274, CD276, CD28, CD34, CD36, CD3D, CD3E, CD4, CD40, CD40LG, CD44, CD46, CD48, CD5, CD53, CD55, CD58, CD59, CD6, CD7, CD70, CD74, CD79A, CD79B, CD80, CD81, CD82, CD83, CD86, CD8A, CD8B, CD9, CD96, CD99, CDH5, CDKN1A, CEACAM1, CEACAM6, CEACAM8, CEBPB, CFB, CFD, CFH, CFI, CFP, CHUK, CIITA, CISH, CLEC4A, CLEC4E, CLEC5A, CLEC6A, CLEC7A, CLU, CMKLR1, CR1, CR2, CRADD, CSF1, CSF1R, CSF2, CSF2RB, CSF3R, CTLA4, CTNNB1, CTSC, CTSG, CTSS, CUL9, CX3CL1, CX3CR1, CXCL1, CXCL10, CXCL11, CXCL12, CXCL13, CXCL2, CXCL8, CXCL9, CXCR1, CXCR2, CXCR3, CXCR4, CXCR6, CYBB, DEFB1, DEFB103A, DEFB103B, DEFB4A, DPP4, DUSP4, EBI3, EDNRB, EGR1, EGR2, ELP1, ENTPD1, EOMES, ETS1, FADD, FAS, FCAR, FCER1A, FCER1G, FCGR1A, FCGR2A, FCGR2B, FCGR2C, FCGR3B, FCGRT, FKBP5, FN1, FNDC3A, FOXP3, FYN, GATA3, GBP1, GBP5, GFI1, GNLY, GP1BB, GPI, GPR183, GZMA, GZMB, GZMK, HAMP, HAVCR2, HFE, HLA-A, HLA-B, HLA-C, HLA-DMA, HLA-DMB, HLA-DOB, HLA-DPA1, HLA-DPB1, HLA-DQA1, HLA-DQB1, HLA-DRA, HLA-DRB1, HLA-DRB3, HRAS, ICAM1, ICAM2, ICAM3, ICAM4, ICAM5, ICOS, ICOSLG, IDO1, IFI16, IFI35, IFIH1, IFIT2, IFITM1, IFNA1, IFNA2, IFNAR1, IFNAR2, IFNB1, IFNG, IFNGR1, IFNL1, IFNL2, IFNL3, IGF2R, IKBKB, IKBKE, IKBKG, IKZF1, IKZF2, IKZF3, IL10, IL10RA, IL11RA, IL12A, IL12B, IL12RB1, IL13, IL13RA1, IL15, IL16, IL17A, IL17B, IL17F, IL18, IL18R1, IL18RAP, IL19, IL1A, IL1B, IL1R1, IL1R2, IL1RAP, IL1RN, IL2, IL20, IL21, IL21R, IL22, IL22RA2, IL23A, IL23R, IL26, IL27, IL2RA, IL2RB, IL2RG, IL3, IL32, IL33R, IL36R, IL4, IL4R, IL5, IL6, IL6R, IL6ST, IL7, IL7R, IL9, ILF3, IRAK1, IRAK2, IRAK3, IRAK4, IRF1, IRF3, IRF4, IRF5, IRF7, IRF8, IRGM, ITGA2B, ITGA4, ITGA5, ITGA6, ITGAE, ITGAL, ITGAM, ITGAX, ITGB1, ITGB2, ITLN1, ITLN2, JAK1, JAK2, JAK3, KCNJ2, KIR2DL1, KIR2DL3, KIR2DS1, KIR3DL1, KIR3DL2, KIR3DL3, KIR3DS1, KIT, KLRB1, KLRC1, KLRC2, KLRC3, KLRC4, KLRD1, KLRF1, KLRF2, KLRG1, KLRG2, KLRK1, LAG3, LAIR1, LAMP3, LCK, LCP2, LEF1, LGALS3, LIF, LILRA1, LILRA2, LILRA3, LILRA4, LILRA5, LILRA6, LILRB1, LILRB2, LILRB3, LILRB4, LILRB5, LITAF, LTA, LTB4R, LTB4R2, LTBR, LTF, LY96, MAF, MALT1, MAP4K1, MAP4K2, MAP4K4, MAPK1, MAPK11, MAPK14, MAPKAPK2, MARCO, MASP1, MASP2, MBL2, MBP, MCL1, MIF, MME, MR1, MRC1, MS4A1, MSR1, MUC1, MX1, MYD88, NCAM1, NCF4, NCR1, NFATC1, NFATC2, NFATC3, NFIL3, NFKB1, NFKB2, NFKBIA, NFKBIZ, NLRP3, NOD1, NOD2, NOS2, NOTCH1, NOTCH2, NT5E, PAX5, PDCD1, PDCD1LG2, PDCD2, PDGFB, PDGFRB, PECAM1, PIGR, PLA2G2A, PLA2G2E, PLAAT4, PLAU, PLAUR, PML, POLR1G, POU2F2, PPARG, PPBP, PRDM1, PRF1, PRKCD, PSMB10, PSMB5, PSMB7, PSMB8, PSMB9, PSMC2, PSMD7, PTAFR, PTGER4, PTGS2, PTK2, PTPN2, PTPN22, PTPN6, PTPRC, PYCARD, RAF1, RAG1, RAG2, RELA, RELB, RORC, RTRAF, RUNX1, S100A8, S100A9, S1PR1, SELE, SELL, SELPLG, SERPING1, SH2D1A, SIGIRR, SKI, SLAMF1, SLAMF6, SLAMF7, SLC2A1, SMAD3, SMAD5, SOCS1, SOCS3, SPP1, SRC, STAT1, STAT2, STAT3, STAT4, STAT5A, STAT5B, STAT6, STING1, SYK, TAGAP, TAL1, TAP1, TAP2, TAPBP, TBK1, TBX21, TCF4, TCF7, TFRC, TGFB1, TGFBI, TGFBR1, TGFBR2, THY1, TICAM1, TIGIT, TIRAP, TLR1, TLR2, TLR3, TLR4, TLR5, TLR7, TLR8, TLR9, TNF, TNFAIP3, TNFAIP6, TNFRSF10C, TNFRSF11A, TNFRSF13B, TNFRSF13C, TNFRSF14, TNFRSF17, TNFRSF1B, TNFRSF4, TNFRSF8, TNFRSF9, TNFSF10, TNFSF11, TNFSF12, TNFSF13B, TNFSF15, TNFSF4, TNFSF8, TOLLIP, TP53, TRAF1, TRAF2, TRAF3, TRAF4, TRAF5, TRAF6, TYK2, UBE2L3, VCAM1, VTN, XBP1, XCL1, XCR1, ZAP70, ZBTB16, ZEB1

Column: mmc4.xlsx-immune_significant-ifn-Unnamed_9
Genes (80): AHR, B3GAT1, BATF3, BCL10, BCL2, BCL6, BST1, BTLA, C1R, C1S, CASP10, CASP3, CCL5, CCRL2, CD160, CD22, CD55, CD58, CD7, CD83, CDKN1A, CFP, CIITA, CLEC4A, CMKLR1, CXCR4, DUSP4, ETS1, FCER1G, GFI1, HAVCR2, ICAM2, ICOSLG, ID1, IKBKE, IKZF2, IL12A, IL13, IL18R1, IL1R1, IL1RAP, IL23A, IL7, IRAK2, IRF1, ITGA5, JAK2, KLRG2, LIF, MASP2, NFATC1, NFKBIZ, NOD2, NT5E, PDGFB, PLAU, POLR1G, PRDM1, PTAFR, PTGER4, PTPN22, SELE, SELPLG, SMAD3, STAT5A, TAGAP, TGFBR1, TICAM1, TLR3, TLR4, TNFRSF11A, TNFRSF13C, TNFRSF1B, TNFRSF8, TNFSF10, TNFSF13B, TNFSF15, TRAF1, TRAF5, VTN

Column: mmc4.xlsx-immune_significant-ifn-Unnamed_10
Genes (79): AHR, B3GAT1, BATF3, BCL10, BCL2, BCL6, BST1, BTLA, C1R, C1S, CASP10, CASP3, CCL5, CCRL2, CD160, CD22, CD55, CD58, CD7, CD83, CDKN1A, CFP, CIITA, CLEC4A, CMKLR1, CXCR4, DUSP4, ETS1, FCER1G, GFI1, HAVCR2, ICAM2, ICOSLG, IKBKE, IKZF2, IL12A, IL13, IL18R1, IL1R1, IL1RAP, IL23A, IL7, IRAK2, IRF1, ITGA5, JAK2, KLRG2, LIF, MASP2, NFATC1, NFKBIZ, NOD2, NT5E, PDGFB, PLAU, POLR1G, PRDM1, PTAFR, PTGER4, PTPN22, SELE, SELPLG, SMAD3, STAT5A, TAGAP, TGFBR1, TICAM1, TLR3, TLR4, TNFRSF11A, TNFRSF13C, TNFRSF1B, TNFRSF8, TNFSF10, TNFSF13B, TNFSF15, TRAF1, TRAF5, VTN

Column: mmc6.xlsx-immune_significant-Unnamed_9
Genes (134): AHR, BATF3, BCL10, BCL6, BST1, BST2, BTLA, C1R, C1S, CASP1, CASP10, CCL20, CCRL2, CD22, CD247, CD274, CD3D, CD55, CD7, CD79A, CD83, CD96, CDKN1A, CEACAM1, CFB, CFH, CFP, CIITA, CISH, CLEC4A, CLEC7A, CMKLR1, CSF1, CTSS, CXCL2, CXCR4, DUSP4, EGR1, ETS1, FCER1G, FN1, FYN, GATA3, GBP1, GBP5, HAVCR2, ICAM1, ICOSLG, ID1, IFI16, IFI35, IFIH1, IFIT2, IFITM1, IKBKE, IKZF1, IKZF2, IL12A, IL13, IL15, IL18R1, IL1B, IL1R1, IL1R2, IL1RN, IL23A, IL2RG, IL32, IL7, IL7R, IRF1, IRF7, ITGA4, ITGA5, ITGAM, ITGB2, JAK2, LAG3, LAMP3, LIF, LILRB3, LTB4R, MASP2, MCL1, MME, MUC1, MX1, MYD88, NFATC1, NOD1, NT5E, PDGFB, PDGFRB, PLAAT4, PLAU, PML, POLR1G, PRDM1, PSMB10, PSMB8, PSMB9, PTAFR, PTPN22, SELE, SELPLG, SERPING1, SMAD3, SOCS1, SOCS3, STAT1, STAT2, STAT3, STAT5A, STING1, TAGAP, TAP1, TAP2, TAPBP, TGFBR1, THY1, TICAM1, TLR3, TLR4, TNFRSF10C, TNFRSF13C, TNFRSF14, TNFRSF8, TNFSF10, TNFSF13B, TNFSF15, TRAF1, TRAF5, VTN, ZAP70

Column: mmc6.xlsx-immune_significant-Unnamed_10
Genes (133): AHR, BATF3, BCL10, BCL6, BST1, BST2, BTLA, C1R, C1S, CASP1, CASP10, CCL20, CCRL2, CD22, CD247, CD274, CD3D, CD55, CD7, CD79A, CD83, CD96, CDKN1A, CEACAM1, CFB, CFH, CFP, CIITA, CISH, CLEC4A, CLEC7A, CMKLR1, CSF1, CTSS, CXCL2, CXCR4, DUSP4, EGR1, ETS1, FCER1G, FN1, FYN, GATA3, GBP1, GBP5, HAVCR2, ICAM1, ICOSLG, IFI16, IFI35, IFIH1, IFIT2, IFITM1, IKBKE, IKZF1, IKZF2, IL12A, IL13, IL15, IL18R1, IL1B, IL1R1, IL1R2, IL1RN, IL23A, IL2RG, IL32, IL7, IL7R, IRF1, IRF7, ITGA4, ITGA5, ITGAM, ITGB2, JAK2, LAG3, LAMP3, LIF, LILRB3, LTB4R, MASP2, MCL1, MME, MUC1, MX1, MYD88, NFATC1, NOD1, NT5E, PDGFB, PDGFRB, PLAAT4, PLAU, PML, POLR1G, PRDM1, PSMB10, PSMB8, PSMB9, PTAFR, PTPN22, SELE, SELPLG, SERPING1, SMAD3, SOCS1, SOCS3, STAT1, STAT2, STAT3, STAT5A, STING1, TAGAP, TAP1, TAP2, TAPBP, TGFBR1, THY1, TICAM1, TLR3, TLR4, TNFRSF10C, TNFRSF13C, TNFRSF14, TNFRSF8, TNFSF10, TNFSF13B, TNFSF15, TRAF1, TRAF5, VTN, ZAP70

Column: mmc7.xlsx-Gene_and_Probe_Details-nCounter_PanCancer_Pathways_Panel_-_Gene_and_Probe_Details; mmc7.xlsx-Annotations-nCounter_PanCancer_Pathways_Panel_-_Annotations
Genes (770): ABL1, ACAD9, ACVR1B, ACVR1C, ACVR2A, AFDN, AGK, AKT1, AKT2, AKT3, ALK, ALKBH2, ALKBH3, AMER1, AMH, AMMECR1L, ANGPT1, APC, APH1B, AR, ARID1A, ARID1B, ARID2, ARMH3, ARNT2, ASXL1, ATM, ATR, ATRX, AXIN1, AXIN2, B2M, BAD, BAIAP3, BAMBI, BAP1, BAX, BCL2, BCL2A1, BCL2L1, BCOR, BDNF, BID, BIRC3, BIRC7, BMP2, BMP4, BMP5, BMP6, BMP7, BMP8A, BMPR1B, BNIP3, BRAF, BRCA1, BRCA2, BRIP1, CACNA1C, CACNA1D, CACNA1E, CACNA1G, CACNA1H, CACNA2D1, CACNA2D2, CACNA2D3, CACNA2D4, CACNB2, CACNB3, CACNB4, CACNG1, CACNG4, CACNG6, CALML3, CALML5, CALML6, CAMK2B, CAPN2, CARD11, CASP10, CASP12, CASP3, CASP7, CASP8, CASP9, CBL, CBLC, CC2D1B, CCNA1, CCNA2, CCNB1, CCNB3, CCND1, CCND2, CCND3, CCNE1, CCNE2, CCNO, CCR7, CD14, CD19, CD40, CDC14A, CDC14B, CDC25A, CDC25B, CDC25C, CDC6, CDC7, CDH1, CDK2, CDK4, CDK6, CDKN1A, CDKN1B, CDKN1C, CDKN2A, CDKN2B, CDKN2C, CDKN2D, CEBPA, CEBPE, CHAD, CHEK1, CHEK2, CHUK, CIC, CLCF1, CNOT10, CNOT4, CNTFR, COG7, COL11A1, COL11A2, COL1A1, COL1A2, COL24A1, COL27A1, COL2A1, COL3A1, COL4A3, COL4A4, COL4A5, COL4A6, COL5A1, COL5A2, COL6A6, COMP, CREB3L1, CREB3L3, CREB3L4, CREB5, CREBBP, CRLF2, CSF1R, CSF2, CSF3, CSF3R, CTNNB1, CUL1, CXCL8, CXXC4, CYLD, DAXX, DDB2, DDIT3, DDIT4, DDX50, DHX16, DKK1, DKK2, DKK4, DLL1, DLL3, DLL4, DNAJC14, DNMT1, DNMT3A, DTX1, DTX3, DTX4, DUSP10, DUSP2, DUSP4, DUSP5, DUSP6, DUSP8, E2F1, E2F5, EDC3, EFNA1, EFNA2, EFNA3, EFNA5, EGF, EGFR, EIF2B4, EIF4EBP1, ENDOG, EP300, EPHA2, EPO, EPOR, ERBB2, ERCC2, ERCC3, ERCC6, ETS2, ETV1, ETV4, ETV7, EYA1, EZH2, FAAP24, FANCA, FANCB, FANCC, FANCE, FANCF, FANCG, FANCL, FAS, FASLG, FBXW7, FCF1, FEN1, FGF1, FGF10, FGF11, FGF12, FGF13, FGF14, FGF16, FGF17, FGF18, FGF19, FGF2, FGF20, FGF21, FGF22, FGF23, FGF3, FGF4, FGF5, FGF6, FGF7, FGF8, FGF9, FGFR1, FGFR2, FGFR3, FGFR4, FLNA, FLNC, FLT1, FLT3, FN1, FOS, FOSL1, FOXL2, FOXO4, FST, FUBP1, FUT8, FZD10, FZD2, FZD3, FZD7, FZD8, FZD9, GADD45A, GADD45B, GADD45G, GAS1, GATA1, GATA2, GATA3, GDF6, GHR, GLI1, GLI3, GNA11, GNAQ, GNAS, GNG12, GNG4, GNG7, GNGT1, GPATCH3, GPC4, GRB2, GRIA3, GRIN1, GRIN2A, GRIN2B, GSK3B, GTF2H3, GZMB, H2AX, H3-3A, H3-5, H3C10, H3C2, H3C8, HDAC1, HDAC10, HDAC11, HDAC2, HDAC3, HDAC4, HDAC5, HDAC6, HELLS, HES1, HES5, HGF, HHEX, HHIP, HMGA1, HMGA2, HNF1A, HOXA10, HOXA11, HOXA9, HPGD, HRAS, HSP90B1, HSPA1A, HSPA2, HSPA6, HSPB1, IBSP, ID1, ID2, ID4, IDH1, IDH2, IFNA17, IFNA2, IFNA7, IFNG, IGF1, IGF1R, IGFBP3, IKBKB, IKBKG, IL10, IL11, IL11RA, IL12A, IL12B, IL12RB2, IL13, IL13RA2, IL15, IL19, IL1A, IL1B, IL1R1, IL1R2, IL1RAP, IL20RA, IL20RB, IL22RA1, IL22RA2, IL23A, IL23R, IL24, IL2RA, IL2RB, IL3, IL3RA, IL5RA, IL6, IL6R, IL7, IL7R, INHBA, INHBB, IRAK2, IRAK3, IRS1, ITGA2, ITGA3, ITGA6, ITGA7, ITGA8, ITGA9, ITGB3, ITGB4, ITGB6, ITGB7, ITGB8, JAG1, JAG2, JAK1, JAK2, JAK3, JUN, KAT2B, KDM5C, KDM6A, KIT, KITLG, KLF4, KMT2C, KMT2D, KRAS, LAMA1, LAMA3, LAMA5, LAMB3, LAMB4, LAMC2, LAMC3, LAT, LEF1, LEFTY1, LEFTY2, LEP, LEPR, LFNG, LIF, LIFR, LIG4, LRP2, LTBP1, MAD2L2, MAML2, MAP2K1, MAP2K2, MAP2K4, MAP2K6, MAP3K1, MAP3K12, MAP3K13, MAP3K14, MAP3K20, MAP3K5, MAP3K8, MAPK1, MAPK10, MAPK12, MAPK3, MAPK8, MAPK8IP1, MAPK8IP2, MAPK9, MAPT, MCM2, MCM4, MCM5, MCM7, MDC1, MDM2, MECOM, MED12, MEN1, MET, MFNG, MGMT, MLF1, MLH1, MLLT3, MMP3, MMP7, MMP9, MNAT1, MPL, MPO, MRM2, MRPS5, MSH2, MSH6, MTMR14, MTOR, MUTYH, MYB, MYC, MYCN, MYD88, NASP, NBN, NCOR1, NF1, NF2, NFATC1, NFE2L2, NFKB1, NFKBIA, NFKBIZ, NGF, NGFR, NKD1, NODAL, NOG, NOL7, NOS3, NOTCH1, NOTCH2, NOTCH3, NPM1, NPM2, NR4A1, NR4A3, NRAS, NSD1, NSD2, NSD3, NTF3, NTHL1, NTRK1, NTRK2, NUBP1, NUMBL, NUPR1, OSM, PAK3, PAK5, PAX3, PAX5, PAX8, PBRM1, PBX1, PBX3, PCK1, PCNA, PDGFA, PDGFB, PDGFC, PDGFD, PDGFRA, PDGFRB, PGF, PHF6, PIAS1, PIK3CA, PIK3CB, PIK3CD, PIK3CG, PIK3R1, PIK3R2, PIK3R3, PIK3R4, PIK3R5, PIM1, PITX2, PKMYT1, PLA1A, PLA2G10, PLA2G2A, PLA2G3, PLA2G4A, PLA2G4C, PLA2G4E, PLA2G4F, PLA2G5, PLAT, PLAU, PLCB1, PLCB4, PLCE1, PLCG2, PLD1, PML, POLB, POLD1, POLD4, POLE2, POLR2D, POLR2H, POLR2J, PPARG, PPARGC1A, PPP2CB, PPP2R1A, PPP2R2B, PPP2R2C, PPP3CA, PPP3CB, PPP3CC, PPP3R1, PPP3R2, PRDM1, PRKAA2, PRKACA, PRKACB, PRKACG, PRKAR1B, PRKAR2A, PRKAR2B, PRKCA, PRKCB, PRKCG, PRKDC, PRKX, PRL, PRLR, PRMT8, PROM1, PRPF38A, PTCH1, PTCRA, PTEN, PTPN11, PTPN5, PTPRR, PTTG2, RAC1, RAC2, RAC3, RAD21, RAD50, RAD51, RAD52, RAF1, RASA4, RASAL1, RASGRF1, RASGRF2, RASGRP1, RASGRP2, RB1, RBM45, RBX1, RELA, RELN, RET, RFC3, RFC4, RHOA, RIN1, RNF43, RPA3, RPS27A, RPS6KA5, RPS6KA6, RRAS2, RUNX1, RUNX1T1, RXRG, SAP130, SETBP1, SETD2, SF3A3, SF3B1, SFN, SFRP1, SFRP2, SFRP4, SGK2, SHC1, SHC2, SHC3, SHC4, SIN3A, SIRT4, SIX1, SKP1, SKP2, SLC4A1AP, SMAD2, SMAD3, SMAD4, SMAD9, SMARCA4, SMARCB1, SMC1A, SMC1B, SMC3, SMO, SOCS1, SOCS2, SOCS3, SOS1, SOS2, SOST, SOX17, SOX9, SP1, SPOP, SPP1, SPRY1, SPRY2, SPRY4, SRSF2, SSX1, STAG2, STAT1, STAT3, STAT4, STK11, STMN1, SUV39H2, SYK, TBL1XR1, TCF3, TCF7L1, TCL1B, TET2, TFDP1, TGFB1, TGFB2, TGFB3, TGFBR2, THBS1, THBS4, THEM4, TIAM1, TLK2, TLR2, TLR4, TLX1, TMPRSS2, TMUB2, TNC, TNF, TNFAIP3, TNFRSF10A, TNFRSF10B, TNFRSF10C, TNFRSF10D, TNFSF10, TNN, TNR, TP53, TPO, TRAF7, TRIM39, TSC1, TSHR, TSLP, TSPAN7, TTC31, TTK, U2AF1, UBB, UBE2T, USP39, UTY, VEGFA, VEGFC, VEGFD, VHL, VPS33B, WEE1, WIF1, WNT10A, WNT10B, WNT11, WNT16, WNT2, WNT2B, WNT3, WNT4, WNT5A, WNT5B, WNT6, WNT7A, WNT7B, WT1, XPA, XRCC4, ZBTB16, ZBTB32, ZC3H14, ZIC2, ZKSCAN5, ZNF143, ZNF346, ZNF384
